Gene lists read by software from the paper's tables and supplementary files (Rummagene). Names were converted to human gene symbols, whatever the organism studied; row order is not kept.

Genes (15): ANKRD1 C1orf116 CLDN1 COL6A3 FLG KCNH1 LAPTM5 LGR6 LRRC7 NDN PRR16 PTPRN SAMD11 STMN2 VSTM1
Column: 41598_2021_Article_86329.nxml--Ensembl_Gene_ID
Caption: an RNA-seq on A375 cells transiently transfected with TXNIP versus control siRNA (Supp Fig. **2**)  Top 10 significantly downregulated (upper part) and upregulated (lower part) genes upon TXNIP knockdown in A375 cells, as measured by RNA-seqC1orf116TXNIPFLGLRRC7CLDN1NDNKCNH1PRR16VSTM1ANKRD1LGR6LAPTM5KCCAT211RP11-84D1.1SAMD11COL6A3STMN2NOX5PTPRNZMIZ1-AS1

Genes (17): ANKRD1 C1orf116 CLDN1 COL6A3 FLG KCNH1 LAPTM5 LGR6 LRRC7 NDN NOX5 PRR16 PTPRN SAMD11 STMN2 TXNIP VSTM1
Column: 41598_2021_Article_86329.nxml--Gene_symbol

Paper: PMC8042115
